Gene lists read by software from the paper's tables and supplementary files (Rummagene). Names were converted to human gene symbols, whatever the organism studied; row order is not kept.

Genes (100): MDK, NR1H3, LTBP1, BMP4, CCL11, DMBT1, GKN1, TGFBR2, OASL, SPINK5, PDGFA, TCF7L2, ACO1, S100A7, IL1R2, EREG, NRTN, LCN2, ESRRG, PAK6, HMOX1, IL18, NR0B2, NR2F2, S100A12, FOS, REG1A, NAMPT, NCK1, CTSE, ULBP2, WNT5A, PI3, S100A14, SDC2, ADM, A2M, DUOX1, S100A9, IL1RN, IL12A, SLPI, ROBO1, IL17RB, FABP4, AZGP1, IL1A, WFDC2, RASGRP1, BMP2, SST, PTGER2, NR3C2, S100A2, SEMA3C, IL13RA1, CCRL2, ICAM2, DUOX2, PGC, MUC5AC, MUC4, LYZ, LTB4R, MAP2K1, CXCL3, NOD2, CD1A, APLNR, LEFTY1, VAV3, DKK1, TNFRSF17, RORA, FABP5, VIM, PPARG, CHGA, TNFSF13, S100A8, INSR, HSPA2, FCGRT, MALT1, TNFRSF14, ARG2, SLURP1, PDGFD, VCAM1, PDGFC, CXCR4, CCL14, CRABP2, PTN, SEMA4G, CXCL14, ORM1, LTF, EDN1, PLAUR
Column: 41598_2022_13200_MOESM3_ESM.xlsx-Supplementary_table_1-Supplementary_table_3_gene_importance_selected_by_RF_model
Caption: Supplementary Information 3

Paper: PMC9163054
